Paper: PMC6025249
Gene lists read by software from the paper's tables and supplementary files (Rummagene). Names were converted to human gene symbols, whatever the organism studied; row order is not kept.

Column: foods-07-00088.nxml--Antibody
Caption: temperature, the membranes were individually incubated overnight at 4 °C with the primary antibodies (**Table 2**)  Antibodies used for western blottingFXRNrf2Keap1HO-1NQO1GCLCGCLMFOXO3aNF-κBCOX-2HMGB1ACC1FASNCPT1GAPDH
Genes (9): FASN, GAPDH, GCLC, GCLM, HMGB1, HMOX1, NQO1, NR1H4, PTGS2
